Gene lists read by software from the paper's tables and supplementary files (Rummagene). Names were converted to human gene symbols, whatever the organism studied; row order is not kept.

Genes (12): CCL2 CCL3 CCL4 CCL5 CD40 CD68 CXCL10 CXCL11 CXCL9 IL4 TLR2 TLR3
Column: ki2015146a.nxml--Cells_hpf
Caption: with healthy kidneys. CD40 gene silencing effectively reduced CD40 expression in all treated groups (**Table 1**)  Kidney gene expression and inflammatory cell infiltration characterizationCD68CD3Folds/18sCD40TLR3TLR2NF-KβIL-4CCL2CCL3CCL4CCL5CXCL9CXCL10CXCL11

Paper: PMC4558568
